Paper: PMC5562997
Source: Rummagene, which extracts columns of genes from supplementary tables. Genes are given as human symbols even where the study used another organism, and not in the table's order.

Column: 12881_2017_Article_449.nxml--Gene_symbol
Caption: by microarray were shown in Table 1. In total, 98 genes were upregulated while 119**3**  Top 50 known genes downregulated in IIP patientsPRB2DEFA3DEFA1PRB1HLA-DRB5CYP1A2VNN2MUC7PRB3FPR2WDR47HLA-CHIST1H2BDCCRL1UMODHIST1H1EHIST1H2AEFCARSLCO1A2RNASE3WWP2BPIFB2LPOITLN1NAIPCCDC85AMAP4PRH2IL10CELA2ARGPD1LAT2LRCH1HFEGPM6AAPOL1FCGR3BS100A12CCKFCRL6OPRPNHMGCS2C8orf37TCN1HIST1H4ISLC22A12RGPD5PRTGC8BCLEC4M
Genes (49): PRB2, CYP1A2, RNASE3, S100A12, TCN1, RGPD1, H2BC5, HMGCS2, MAP4, OPRPN, IL10, SLC22A12, PRB1, H1-4, C8B, FCAR, CCDC85A, MUC7, CLEC4M, FCGR3B, DEFA3, UMOD, DEFA1, PRTG, WWP2, HLA-DRB5, CELA2A, H4C9, VNN2, LPO, HLA-C, BPIFB2, LAT2, LRCH1, PRH2, CFAP418, ITLN1, WDR47, RGPD5, CCK, NAIP, SLCO1A2, FCRL6, APOL1, PRB3, H2AC8, FPR2, GPM6A, HFE
